Paper: PMC3546002
Gene lists read by software from the paper's tables and supplementary files (Rummagene). Names were converted to human gene symbols, whatever the organism studied; row order is not kept.

Column: pone.0054049.pdf-0-Gene
Genes (19): BHLHE40, BHLHE41, BMAL1, BMAL2, CLOCK, CRY1, CRY2, DBP, HMBS, IL6, NPAS2, NR1D1, PER1, PER2, PER3, RORA, RORB, RORC, RPLP0
